Source: Rummagene, which extracts columns of genes from supplementary tables. Genes are given as human symbols even where the study used another organism, and not in the table's order.

Genes (9): ASIC1, ASIC3, HVCN1, KCNK6, KCNN4, PIEZO1, TRPC1, TRPM7, TRPV4
Column: jciinsight-8-170928-s108.xls-Supplementary_Fig_3-Unnamed_0
Caption: Supporting data values

Paper: PMC10619433
